Paper: PMC6702687
Source: Rummagene, which extracts columns of genes from supplementary tables. Genes are given as human symbols even where the study used another organism, and not in the table's order.

Column: IJMR-149-616.nxml--Gene_symbol
Caption: with primers specific to genes of interest (synthesized by Integrated DNA Technologies, Iowa, USA) (**Table II**)  Primers used for real-time quantitative polymerase chain reactionADPNMVDPPARGCYP17A1CYP4A11CYP1B1PNPLA3ACSL3SUCLG1IDH2GPAMPLPP2B2MACTBGAPDH
Genes (14): MVD, ACTB, B2M, PLPP2, IDH2, PPARG, GPAM, ACSL3, PNPLA3, CYP1B1, CYP17A1, CYP4A11, SUCLG1, GAPDH
